Paper: PMC11652613
Source: Rummagene, which extracts columns of genes from supplementary tables. Genes are given as human symbols even where the study used another organism, and not in the table's order.

Column: supplementary_tables_bbae631.xlsx-Table_S5-Table_S5_Gene_List_for_Quadrants_Q1-Q4
Genes (1097): AATF, ABCB7, ABCF1, ABHD10, ABHD11, ABHD17A, ABL1, ACAD10, ACBD4, ACIN1, ACOT8, ACP6, ACVR2A, ADAM17, ADAMTSL3, ADAP1, ADGRA2, ADGRG3, ADORA2B, ADRA2B, AGBL2, AGBL5, AGO3, AGPAT4, AHCYL1, AHDC1, AHSG, AK1, AKAP11, AKT1, AKTIP, AMDHD2, AMIGO3, AMPD2, ANAPC5, ANKRD11, ANKRD28, AP1B1, AP3D1, AP3S1, AP5S1, APBA3, APOD, APOL5, APOO, ARAP1, ARF5, ARG1, ARHGAP10, ARHGEF1, ARIH1, ARL1, ARMC8, ARR3, ASB13, ASB8, ASCC2, ASL, ASTE1, ATAD3A, ATF6, ATMIN, ATOSB, ATP13A2, ATP5PO, ATP8B1, ATRX, AURKA, AURKAIP1, AVEN, AVPR1B, B4GALNT1, BAG6, BANP, BBS7, BCAS3, BCL11A, BCL2A1, BCL2L13, BCL2L2-PABPN1, BCL7B, BCL7C, BCR, BDH2, BIN2, BIRC2, BLCAP, BLM, BLZF1, BMP10, BMP15, BORCS6, BORCS8, BRAP, BTK, BTN2A2, BTNL3, BUD23, C14orf93, C1orf105, CACFD1, CACNA1F, CANT1, CASQ2, CAST, CATSPER2, CBR4, CBX2, CBX3, CCDC102B, CCDC134, CCDC69, CCL14, CCL16, CCL21, CCNP, CCP110, CCR7, CCT6A, CCT6B, CD2, CD2BP2, CD46, CDC25A, CDCA3, CDH22, CDK5R2, CDK5RAP1, CDKL2, CEACAM4, CELA3B, CEMIP2, CEND1, CENPC, CEP135, CEP170, CEP170B, CEP290, CEPT1, CERS1, CERT1, CFAP45, CFAP70, CGREF1, CHD8, CHI3L2, CHIC2, CHP2, CHPF, CHPF2, CHRNA2, CHRNA5, CHRNB2, CHRNG, CHST11, CHST2, CHTOP, CIAO3, CIITA, CILK1, CITED1, CLASP2, CLCN7, CLDN11, CLEC10A, CLEC11A, CLEC5A, CLIC2, CLINT1, CLK3, CLN3, CNPPD1, CNTN2, CNTNAP1, COA1, COG2, COG4, COG7, COL1A1, COL4A6, COL6A2, COMMD10, COPS2, COQ10B, COQ7, CORO1A, CORO1C, CPA2, CPA3, CPLANE2, CPNE1, CPSF4, CPSF6, CPZ, CR2, CRBN, CREB5, CRIP2, CRLF3, CRTAM, CRYM, CSDC2, CSF3, CSK, CSNK1G2, CSNK2A2, CSTF3, CTDP1, CTDSP1, CTF1, CTLA4, CTRC, CTSE, CTSO, CUZD1, CYB5R4, CYP2A7, CYP2B6, CYP3A7-CYP3A51P, CYTH2, DAB1, DAZAP1, DBR1, DCAF10, DCPS, DCTN5, DCUN1D4, DDR1, DDX46, DDX52, DDX56, DEFA4, DES, DESI1, DESI2, DGCR2, DGCR6L, DGUOK, DHDDS, DHX57, DHX58, DIAPH3, DIO3, DIPK2B, DIRAS2, DLK2, DLST, DMBT1, DMTF1, DMXL2, DNAAF5, DNAJC13, DNAJC2, DNM2, DOK1, DOK2, DPEP1, DPP3, DRAP1, DSN1, DSP, DTYMK, DUSP26, DUSP8, DVL1, DVL2, DYNC1I2, DYNC2I1, DYNC2LI1, DYNLT1, DYSF, ECEL1, ECHDC3, EDC3, EDEM3, EDF1, EEF1AKMT3, EGR4, EHBP1, EHD1, EHD3, EIF2B1, EIF2B4, EIF3L, EIF5A, ELMO1, ELOB, EMC6, EMC9, ENDOG, EPHB4, EPN1, ERAL1, ERBB3, ETV2, ETV7, EVX1, EXD2, EXD3, EXO1, EXOC1, EXOC3, EXT1, F13A1, F2, F2R, FAM107A, FAM110D, FAM114A2, FAM131B, FAM168B, FAM174C, FAM193A, FAM3A, FAN1, FANCF, FASTK, FBLN5, FBXL15, FBXL8, FBXO11, FCHO1, FGD1, FGF23, FGL1, FGR, FHIP2B, FKBP10, FKBP14, FKBP5, FLCN, FLII, FLVCR2, FNDC4, FOLR1, FOXF2, FOXL1, FOXO4, FPR3, FRG1, FSBP, FTO, FTSJ3, FURIN, FUS, FUZ, FZD5, GAA, GAB2, GABPA, GABRD, GAK, GALNT14, GALNT3, GAMT, GAS6, GATC, GATD3, GDAP2, GDF5, GGA1, GGCT, GGPS1, GGT5, GINS3, GINS4, GIPC1, GIT1, GLRX2, GML, GMPPA, GOLGA2, GOLGA4, GOLPH3L, GP6, GPA33, GPATCH2, GPBP1L1, GPN1, GPR52, GPS1, GPT, GRAMD1B, GRHL2, GRIK5, GRK5, GRWD1, GSDMD, GSTCD, GSTM5, GTF2F1, GTF2H2, GUCY1B1, GUK1, GYPC, GYS1, H2AC14, H2AC7, H3C6, H4C5, H4C8, HAO1, HAUS6, HBA1, HBE1, HBQ1, HDAC3, HDC, HDDC2, HDHD3, HEATR1, HELZ, HHIPL2, HLA-DOB, HLA-F, HMGN2, HMGXB4, HNRNPC, HNRNPF, HNRNPH3, HNRNPK, HNRNPM, HOMER2, HOXC8, HSD11B1, HSPA14, HSPB2, HSPB3, HUNK, ICAM5, ICE2, ICOS, IDH2, IER3IP1, IFRD2, IKZF2, IL11RA, IL15, IL17RA, IL18RAP, IL21R, IL33R, IL3RA, INPPL1, INTS5, IRF6, IRF9, ITGAL, ITGAX, ITPKB, KAT2A, KBTBD2, KCNA5, KCNC2, KCNF1, KDELR1, KDR, KHDC4, KIAA0040, KIAA0232, KIAA1614, KIF16B, KIF3A, KIF3B, KIF5A, KIFC1, KIR2DL2, KIR2DL5A, KIR2DS2, KIR2DS3, KIR2DS5, KLHDC8A, KLHL2, KLHL41, KLRC4-KLRK1, KNOP1, KRT3, KRT33A, KRTAP5-8, LAIR2, LAMTOR2, LAS1L, LBP, LCP1, LDAH, LDHC, LDLRAP1, LEPROT, LGALS9, LGALSL, LHX3, LILRA4, LIPT1, LMTK1, LMX1B, LONRF3, LPXN, LRBA, LRFN3, LRP8, LRRC17, LRRC32, LRRC40, LRRFIP1, LRRFIP2, LSM14B, LTB4R2, LYL1, LYPD1, LYRM1, LYRM2, MACROD1, MAML3, MAMLD1, MAP1B, MAP1LC3C, MAP4K5, MARF1, MAST3, MATN1, MBNL1, MBNL3, MBOAT2, MCAT, MCM3, MCM5, MCOLN3, MCRS1, ME3, MEA1, MED1, MED22, MED9, MEGF6, METTL3, MIP, MKRN3, MLC1, MLEC, MMP11, MMP23B, MMP24OS, MMUT, MOB4, MORC2, MORN1, MPHOSPH8, MPHOSPH9, MRM1, MRPS2, MS4A1, MSC, MSRA, MTF2, MTIF2, MTUS1, MTX1, MUC3A, MUC3B, MXD1, MYBPC3, MYG1, MYL3, MYL5, MYNN, MYO10, MYO16, MYO1D, MYO1F, MYO6, MYOD1, MYOG, NACA, NAPA, NBAS, NBEAL1, NCBP1, NDUFA5, NDUFA7, NDUFAF3, NDUFB11, NDUFS6, NECAB3, NELL1, NEMP1, NEUROD2, NFATC4, NFKBIA, NFKBIL1, NGB, NHLH1, NINJ1, NKIRAS2, NKX2-8, NMRK2, NNT, NOC2L, NOC4L, NOL3, NOL7, NPLOC4, NPM3, NPPA, NR5A1, NRGN, NSFL1C, NSUN5, NT5C1B-RDH14, NUBPL, NUDT7, NUDT9, NUP133, NUP153, NUP54, NUP85, NUS1, NVL, NXT1, NXT2, NYX, ODR4, OGDH, OGFOD1, OLFML1, OPA1, OPHN1, OR10H1, OR1A1, OR2C1, OR7C2, OSMR, OTOR, OVOL1, P2RX1, P2RY13, PABPC3, PACS2, PAK1, PAK1IP1, PAOX, PAPOLA, PAQR4, PARD6A, PARP3, PAX5, PCDH12, PCDHB11, PCDHB12, PCDHB13, PCDHGA9, PCF11, PCSK1N, PCYOX1L, PDCD1, PDCL, PDE1A, PDE2A, PDE6G, PDGFRB, PDS5A, PEA15, PEAK1, PEG3, PEX3, PFAS, PFDN5, PGRMC2, PHC2, PHF14, PHLDA3, PI15, PIGB, PIGG, PIGQ, PIH1D1, PIN1, PKD2L1, PLA1A, PLCH2, PLEK, PLEKHM2, PLEKHO2, PLIN1, PLN, PLP1, PLPPR2, PMPCB, PNMT, POLA2, POLD1, POLD2, POLDIP2, POLH, POLQ, POLR3C, POLR3F, POMGNT1, PPCDC, PPIF, PPM1E, PPP1R11, PPP1R12A, PPP1R17, PPP1R2, PPP1R8, PPP2R1A, PPP2R2D, PPP2R3A, PPP3R1, PPP4C, PPWD1, PQBP1, PRDM12, PRDM14, PREP, PRKCD, PRL, PRMT7, PRPH, PRR5, PRRC2A, PRSS22, PSD, PSMD6, PSME3IP1, PTGES, PTPN4, PTPRS, PUM2, PUM3, PUS7, PWP2, PYCR1, R3HDM4, RAB13, RAB33B, RAB3IL1, RAB40AL, RAB5B, RABEPK, RABGGTA, RABL2A, RAD51B, RAD54L, RALGAPA1, RALGDS, RAMP3, RANBP9, RANGAP1, RAPGEF3, RAPGEF6, RASL12, RBBP4, RBBP5, RBL2, RBM14, RBM3, RC3H1, RELN, REM1, RETN, RETREG3, RETSAT, RFPL2, RFWD3, RFX7, RGN, RGS17, RHOT2, RIC8B, RIPK2, RNF220, RNF4, RNLS, ROBO4, ROM1, RPA1, RPA4, RPGRIP1L, RPL12, RPL23, RPL27A, RPL32, RPL38, RPN1, RPP21, RPS11, RPS24, RPS6KB1, RPS6KC1, RPSA, RRAGB, RRN3, RRP9, RSRC2, RUFY1, RWDD1, RWDD3, RXYLT1, S100PBP, SAFB, SAP130, SASH1, SASH3, SC5D, SCAPER, SCD5, SCGN, SCN1B, SCN3A, SCNN1B, SCNN1D, SCRG1, SCRIB, SCRN3, SCUBE3, SDAD1, SDF4, SDHAF1, SDK2, SEC24C, SEC61A2, SEC63, SELE, SELP, SEMA6B, SEMA6C, SENP6, SERPINA4, SERPINB9, SERTAD2, SETD1A, SETD5, SETX, SFI1, SFRP4, SFSWAP, SFT2D3, SGSM3, SGTA, SHANK1, SHMT2, SHOC2, SIAH1, SIDT2, SIGLEC9, SIM1, SIPA1, SIT1, SIX6, SKIC2, SKP1, SLA, SLAMF7, SLC11A1, SLC13A4, SLC15A3, SLC16A8, SLC17A3, SLC17A9, SLC20A2, SLC22A4, SLC28A1, SLC2A4RG, SLC2A6, SLC35A3, SLC35F5, SLC35F6, SLC38A12, SLC49A3, SLC4A2, SLC66A2, SLCO1C1, SMAD5, SMARCA4, SMPD2, SNAP29, SND1, SNIP1, SNRNP35, SNRPB2, SNUPN, SNX5, SOCS5, SOX1, SP4, SPAG4, SPATA7, SPATS2, SPIB, SPIN1, SPMAP2, SPOCK2, SPOUT1, SPTBN4, SRRD, SRSF3, SS18L2, SSRP1, SSX2IP, SSX4, ST14, ST7L, STAM2, STARD3, STAT4, STATH, STK32B, STUB1, STX10, SUGP1, SUMO4, SV2B, SYF2, SYMPK, SYN1, SYNC, SYNCRIP, SYNGR3, SYP, SYT2, TAC3, TACR2, TAF10, TAF2, TAF5L, TAF6, TANK, TAS2R1, TASL, TATDN2, TBCC, TBCE, TBKBP1, TBL3, TBX19, TBX3, TBX4, TDG, TDO2, TEAD1, TENT5C, TET3, TFAM, TFB1M, TFDP3, THADA, THOP1, THRAP3, THSD7A, THUMPD2, THY1, TIAM2, TIMCC, TIMM10, TIMM17B, TIMM44, TIPRL, TJAP1, TJP1, TLR7, TM4SF5, TMCC1, TMED9, TMEM132A, TMEM185B, TMEM212, TMEM248, TMEM50A, TMUB2, TNFAIP2, TNFRSF10D, TNFRSF13B, TNFRSF8, TNFSF14, TNFSF8, TNIP1, TNN, TOLLIP, TOR1AIP1, TOR3A, TOR4A, TP53I3, TPO, TPPP, TPR, TPSG1, TPTE, TRAPPC12, TRAPPC9, TRIM17, TRIM36, TRIM44, TRIM68, TRIM8, TRMT112, TRMU, TRNAU1AP, TRPV2, TSC22D4, TSPAN15, TSPAN32, TSPAN4, TSPY1, TSPYL2, TSR2, TSSC4, TTC13, TTC19, TTC33, TUBB2A, TUBB3, TUBB4B, TUT1, TWF2, TYRP1, U2SURP, UBA6, UBE2D1, UBE2J1, UBXN2B, UCP2, UGGT1, ULK1, UNC119B, UNC5B, UPF3A, USF2, USP10, USP12, USP24, USP39, USP46, USP8, UTP3, UVRAG, VAPA, VASP, VEGFB, VPREB3, VPS33A, VPS39, VPS50, VPS8, VWA8, WBP1L, WBP2, WDFY3, WDR25, WDR37, WDR45B, WFS1, WNT1, WNT2, WRNIP1, WWC1, WWP2, XPNPEP3, YES1, YIPF1, YIPF3, YJU2B, YLPM1, YOD1, YTHDC1, YTHDF1, YTHDF2, YTHDF3, YWHAH, ZAP70, ZC3H14, ZC3H7A, ZCCHC24, ZDHHC17, ZFP69B, ZFTRAF1, ZMAT3, ZMYM2, ZNF135, ZNF146, ZNF276, ZNF304, ZNF358, ZNF394, ZNF426, ZNF492, ZNF516, ZNF518A, ZNF528, ZNF552, ZNF592, ZNF638, ZNF646, ZNF710, ZNF787, ZNF821, ZP2

Column: supplementary_tables_bbae631.xlsx-Table_S5-Unnamed_3
Genes (1048): ABCC10, ABCC3, ABCC5, ABHD14A-ACY1, ABHD5, ABI1, ACAD8, ACE2, ACO1, ACOT13, ACTR10, ACTR2, ACTR3B, ADAM12, ADAMTS5, ADAMTS9, ADGRE1, ADGRG2, ADGRL3, ADGRL4, ADIPOR2, AEN, AFG3L2, AGO1, AGPS, AHCYL2, AHNAK, AJAP1, AKAP17A, AKR1A1, AKR1B1, AKR7A2, AKT3, ALDH1A2, ALDH5A1, ALDH7A1, ALDH9A1, ALG11, ALOX12, ALS2CL, AMT, ANP32A, APBA2, APLP2, APOBEC3G, APOLD1, APOOL, AREG, AREL1, ARF4, ARF6, ARHGAP8, ARHGEF28, ARL14, ARL17A, ARL8A, ARL8B, ARMCX5, ARMCX6, ARNT2, ASAP3, ASCC1, ASH2L, ATF7IP, ATOX1, ATP12A, ATP1B1, ATP1B3, ATP2B4, ATP2C1, ATP5MC3, ATP5ME, ATP5MJ, ATP5PD, ATP6V1B2, ATP6V1D, ATP6V1E1, ATP7A, ATXN7, AVPI1, AXL, B4GALT4, BABAM1, BAG1, BAG2, BAP1, BCAT1, BCL2, BEST2, BICD2, BIK, BIRC5, BMI1, BOLA2, BRINP3, BTBD18, BTN3A3, C1orf115, C2CD3, C3orf18, C3orf80, C5, C5AR1, C6orf15, CACNA1D, CACNA2D3, CADM1, CALD1, CALML3, CALU, CAMSAP1, CANX, CAP1, CAPRIN1, CASP1, CBLB, CBR3, CBS, CBX5, CCDC169-SOHLH2, CCDC181, CCDC68, CCDC86, CCDC88C, CCDC90B, CCL4, CCND1, CCNJL, CCRL2, CD200, CD44, CD59, CD63, CD8A, CD93, CDC42BPB, CDH12, CDH3, CDHR1, CDK14, CDK4, CDKN1C, CDKN2A, CDKN2C, CDO1, CEACAM1, CEACAM5, CEACAM7, CEBPD, CELSR3, CENPI, CES2, CFAP20, CFB, CHCHD3, CHMP4A, CHMP5, CHPT1, CHRNA9, CHST7, CIDEB, CIRSR, CISD1, CKAP4, CKLF, CLCN6, CLIP4, CLMN, CLNS1A, CLTCL1, CMC2, CNGB1, CNR1, CNTLN, CNTNAP2, COA3, COA4, COA7, COL2A1, COLGALT1, COLGALT2, COMMD3, CORO2A, COX7C, COXFA4, CPLANE1, CPS1, CPSF7, CREM, CRMP1, CRTAC1, CRYBB2, CRYBG3, CS, CSNK1G3, CST4, CSTA, CSTF2T, CT83, CTC1, CTH, CTNNBIP1, CTNND1, CTPS2, CTSZ, CTTN, CUEDC1, CUL5, CUX2, CXCL2, CXCL5, CXCL8, CYB5B, CYFIP2, CYP2E1, CYP2J2, CYP46A1, CYP4F12, DACH1, DAG1, DAPP1, DBNDD2, DCAF1, DCLK1, DCTD, DCTPP1, DDX42, DDX43, DECR1, DENND2D, DEPTOR, DEXI, DFFA, DFFB, DGCR8, DGKA, DHFR, DIP2C, DIXDC1, DLAT, DLX4, DMD, DNAJC12, DNAJC3, DNMT1, DNMT3B, DOCK1, DPAGT1, DPY30, DR1, DRC3, DROSHA, DUSP2, DUSP7, DYNC1I1, DZANK1, E2F5, EBLN2, EDAR, EDEM1, EDNRA, EEIG1, EFR3A, EFS, EGFL8, EGFR, EHD2, EI24, EIF1, EIF1AY, EIF4H, EIF5, ELF4, ELF5, ELL3, ELOVL2, ELP5, EMC7, EMC8, EN2, ENOSF1, ENOX2, ENSA, ENTPD3, ENTPD4, ENTPD5, ENY2, EPB41L1, EPB41L4B, EPCAM, EPHX2, EPN2, EPS15, ERC1, ERC2, ERLIN2, ERMP1, ERP29, ERVMER34-1, ESRP1, ETS2, ETV5, EYA1, EYA4, F2RL1, F8, F8A1, FABP7, FADD, FAM117A, FAM13A, FAM149A, FAM168A, FAM171A1, FAM174B, FAM184A, FAM216A, FAP, FARSA, FASTKD1, FBXL19, FBXL2, FBXO16, FBXO34, FBXO9, FETUB, FGF2, FGGY, FHL2, FHOD3, FKBP11, FKBP4, FLRT2, FOLH1, FOSB, FOXD1, FOXE1, FOXG1, FOXL2, FSTL3, FUT3, FXR1, FXYD3, FYB1, FYN, FZD1, FZD3, GABBR1, GABRB1, GAD1, GADD45GIP1, GAGE1, GAL, GALC, GALNT1, GALNT10, GALT, GATA3, GBE1, GCHFR, GDI1, GDPD2, GEMIN2, GFI1, GFOD1, GFPT1, GID4, GLDC, GLUD1, GNAI3, GNAL, GNAZ, GNG7, GNGT1, GOLGA3, GOLGA8A, GPC3, GPRASP3, GPRC5C, GRAMD2B, GRB10, GRB14, GSDMB, GSDME, GSPT1, GSR, GSTA1, GSTO2, GSTT1, GSTT2, GSTZ1, GTF2E2, GUF1, GYG2, HAL, HAUS4, HAUS5, HBEGF, HCCS, HDGFL3, HECTD4, HEG1, HEXB, HGH1, HINT1, HLA-DQB1, HLA-DRB4, HLA-G, HLF, HMBS, HMGCS1, HMGN1, HMGN5, HOXA1, HOXA10, HOXA7, HOXB7, HPF1, HPGD, HRH1, HSD11B2, HSD17B2, HSD17B6, HSDL2, HYOU1, ICAM2, ICAM4, ID3, IFIT3, IFIT5, IGF2BP2, IGFBP5, IGFBP7, IL20RA, IL22RA1, IL24, IL27RA, IMMT, INPP5A, INPP5F, INSM1, IPO13, IPPK, ITGA5, ITGB1BP1, ITPR2, JADE2, JAG1, JARID2, JMJD7-PLA2G4B, KANSL2, KBTBD11, KCNE4, KCNJ15, KCNJ8, KCNK5, KCNMA1, KCNN3, KDELR2, KDM5A, KHDC1L, KIAA0319, KIAA0513, KIF18B, KIF1B, KIF5B, KLF11, KLF7, KLF8, KLF9, KLHDC8B, KLHL24, KPNA4, KRABD4, KRAS, KRT4, KRT81, KYNU, LAD1, LAMC2, LAMP1, LAPTM4B, LDLRAD4, LGALS4, LGR5, LHX2, LIAS, LIFR, LILRB2, LIMS1, LIPE, LITAF, LOC100533997, LOC100996696, LOC102724200, LONRF1, LPCAT1, LPCAT4, LPIN1, LPIN2, LPL, LRP1B, LRP3, LRRC8D, LRRN4CL, LSAMP, LSG1, LSM1, LSM8, LYST, LZTS3, MAB21L1, MACROH2A2, MAF, MAGEA1, MAGEA3, MAGEA6, MAGEC2, MAGI2, MAN1A1, MAOB, MAP3K20, MAP3K9, MAPK1IP1L, MAPRE1, MARK3, MCCC1, MCF2L, MCMBP, MDH2, MEAK7, MED13, MED31, MEIS1, MEN1, METTL2A, METTL2B, MFAP2, MFHAS1, MFSD1, MGAT1, MGMT, MICALL1, MID1, MID2, MIPEP, MKNK1, MME, MNT, MOCS2, MORF4L2, MPC1, MPC2, MPDZ, MPP1, MPPED2, MRNIP, MRPL34, MRPL35, MRPL39, MRPL4, MRPS14, MRPS28, MSL1, MSMB, MSRB2, MT1E, MT1F, MT1H, MT1HL1, MT1X, MT2A, MTCH2, MTCL1, MTFR1, MTMR1, MTMR11, MTMR4, MTRF1L, MYB, MYBL2, MYH9, MYL12A, MYL12B, MYL9, MYOF, N4BP1, NAA16, NABP1, NAIP, NANS, NAP1L2, NASP, NCBP2, NDE1, NDUFA6, NDUFAB1, NDUFAF1, NDUFAF4, NDUFB1, NDUFC2, NECTIN3, NEDD4L, NEFH, NEO1, NFASC, NFKB1, NHERF1, NHLH2, NID1, NIF3L1, NKAPD1, NKX3-2, NLRP2, NLRX1, NME4, NMU, NOS1AP, NOX4, NPR3, NR2F2, NR3C2, NRCAM, NRP1, NSD3, NSDHL, NSG1, NTRK2, NUDT11, NUDT2, NUDT21, NXF2, NXN, OAS2, OASL, OCA2, ODAM, OFD1, OLFM1, OLFML2A, ORAI3, OSBPL3, OSR2, OTUB2, OTUD3, P2RY2, PAGR1, PAK5, PALMD, PANK2, PAQR5, PARL, PAX6, PAXBP1, PBX1, PC, PCDH7, PCLAF, PCMT1, PCNT, PCNX1, PCNX2, PDCD2, PDE9A, PDGFA, PDHA1, PDLIM1, PDLIM3, PDLIM4, PDPN, PEG10, PEPD, PFN2, PGAM1, PGAP3, PGAP4, PHC1, PHF20L1, PHKB, PHLDA1, PIAS3, PID1, PIGV, PIK3CB, PIN4, PITX2, PJA1, PKM, PKN1, PKP2, PLAG1, PLAGL2, PLAU, PLCD1, PLEKHO1, PLIN2, PLLP, PLOD1, PLOD2, PLOD3, PLSCR3, PLXNA1, PLXNA2, PNISR, PNO1, POLA1, POLD3, POLR2K, POLR3B, POLR3D, POMP, POU2F1, POU2F3, POU4F1, PPFIA1, PPIC, PPIH, PPME1, PPP1R13L, PRCP, PRELID3A, PRKACB, PRKCH, PRKD1, PROC, PROM1, PRPS1, PRPSAP1, PRR15L, PRRG1, PRRX2, PRSS16, PSMA2, PSMD4, PSMD7, PSME2, PTBP3, PTGS1, PTH2R, PTPRM, PTRH2, PUDP, PXMP4, PYGB, QDPR, RAB14, RAB1B, RAC1, RAD51C, RAD51D, RADX, RAF1, RALA, RALBP1, RALGPS1, RANBP17, RAP1B, RAP1GAP2, RAPGEF5, RASAL1, RASIP1, RASL11B, RASSF2, RASSF9, RB1, RBBP7, RBKS, RBM25, RBPMS, REEP1, REPIN1, RFX5, RHBDF1, RIOX1, RLN2, RNF123, RNFT2, ROPN1B, RPA2, RPA3, RPH3AL, RPL24, RPL26L1, RPL36, RPL36AL, RPL3L, RPP40, RPRD2, RPS12, RPS15A, RPS17, RPS4Y1, RPS6KA2, RRAGA, RRAS, RRAS2, RSAD1, RSF1, RSL1D1, RTL8A, RTL8C, RTN3, RTN4, RTRAF, RUSC1, RWDD2B, RYR2, S100A2, SAGE1, SALL2, SAR1A, SARS2, SCCPDH, SCGB1A1, SCML2, SCNN1A, SDC2, SDF2, SDS, SEC23B, SEC61G, SERINC3, SERPINB13, SERPINE1, SEZ6L2, SF1, SFMBT1, SFN, SFXN1, SH2D4A, SH3BP5, SH3GL2, SHANK2, SHARPIN, SHFL, SHISAL1, SHOX2, SHROOM2, SIGIRR, SIN3B, SIRAL2, SLC16A5, SLC1A4, SLC22A5, SLC27A2, SLC35D1, SLC35E2B, SLC35F2, SLC38A10, SLC39A4, SLC61A1, SLC67A1, SLC68A1, SLC6A4, SLC7A11, SLC7A6, SLCO3A1, SLURP1, SMAD2, SMARCA1, SMC1A, SMG8, SMYD2, SNAI2, SNPH, SNRPD1, SNRPN, SNX6, SORD, SORL1, SORT1, SOX10, SOX2, SOX4, SPAG16, SPCS2, SPIN2A, SPSB1, SQLE, SQSTM1, SRBD1, SRD5A1, SRP54, SRPRB, SRPX2, SRSF4, SRSF9, SSBP2, SSBP3, SSR1, ST3GAL6, ST6GALNAC5, STAG3, STC1, STEAP3, STOM, STRAP, STX8, SUCLG1, SUGCT, SULT1A2, SUOX, SUV39H1, SYCE1L, SYK, SYT11, SYT15, TACC1, TACSTD2, TAF12, TANC2, TBC1D16, TBC1D4, TBC1D9, TCAF1, TCF7L2, TCTN1, TDRD12, TDRKH, TEAD4, TENM3, TENT4A, TERF2, TF, TFDP1, TFPI, TFPI2, TGFB3, THBS1, THEM6, THNSL2, THSD4, TIE1, TIMM8B, TIMP3, TK1, TLE2, TLE4, TM9SF4, TMBIM6, TMC5, TMCO6, TMEM127, TMEM223, TMEM231, TMEM35A, TMEM50B, TMEM97, TMEM9B, TMPRSS3, TMT1A, TMX4, TNFRSF25, TOB2, TOP2B, TPI1, TPK1, TPM1, TPM4, TRA2B, TRAF3, TRHDE, TRIL, TRIM2, TRIM29, TRIM33, TRIM45, TRO, TROAP, TRPC1, TSC1, TSHZ2, TSPAN1, TSPYL5, TTC17, TTC39C, TTC4, TTLL12, TUBG2, TULP3, TUSC3, TWSG1, UBA5, UBAC1, UBAP2, UBE2D3, UBE2Q1, UBFD1, UBL4A, UBP1, UGT8, UIMC1, UMPS, UQCRH, UQCRQ, USP33, UST, VAMP3, VANGL1, VILL, VOPP1, VPS13D, VPS33B, VPS35L, WASF2, WASHC3, WBP11, WDR73, WNK1, WNT10B, WT1, WWC3, WWOX, WWTR1, YARS2, YBX1, YEATS2, YIPF6, YWHAZ, ZBTB3, ZC3H3, ZC3H4, ZDHHC4, ZDHHC7, ZFP36L2, ZFYVE26, ZMYM3, ZNF112, ZNF134, ZNF14, ZNF160, ZNF200, ZNF232, ZNF234, ZNF248, ZNF251, ZNF264, ZNF277, ZNF415, ZNF419, ZNF423, ZNF45, ZNF587, ZNF587B, ZNF606, ZNF839, ZNF85, ZSCAN18

Column: supplementary_tables_bbae631.xlsx-Table_S6-Table_S6_The_result_of_univariate_Cox_regression
Genes (91): ACAP1, ACE2, ALPL, APBB2, APLP2, ARFIP2, ARL8A, BIK, C16orf89, C3orf80, CAP1, CCND1, CFAP69, CLDN10, COX10, CT83, DHRS12, EIF4H, EPB41L3, EPB41L5, FBXL19, FERMT3, FOSB, GNA12, GSTO2, HCAR2, HSD17B2, IDH3G, IFIT2, IFT140, IKBIP, IL24, KANSL1, KIF11, KLHDC8B, LIPE, LOXL2, LRRN4CL, LTBP3, MANSC1, MAP4K4, MED31, MEN1, MFHAS1, MLIP, MPC1, MPDZ, MROH6, MTRF1, NAA16, NEMP2, PHIP, PID1, PIKFYVE, PNRC1, POLR3D, PSME2, RALGPS2, RASSF3, RBM47, RHOF, RPL36AL, RPL3L, S100A7, SCGB1A1, SLC39A10, SLC39A4, SNAI2, SNED1, SPA17, SRSF9, SUGCT, SYT15, TGM5, TMEM145, TMEM223, TMEM63B, TRAK2, TRIM4, TSC22D1, TTC17, TTC39C, TUBA4A, UBASH3B, UBL4A, VEZF1, WHAMM, ZBTB14, ZCWPW1, ZDHHC4, ZNF251

Column: supplementary_tables_bbae631.xlsx-Table_S7-Table_S7_Coefficient_and_Hazard_Ratio_Values_for_the_39_Genes_in_the_ITHCS_Model
Genes (39): ALPL, ARL8A, BIK, C3orf80, CAP1, CCND1, COX10, CT83, EIF4H, FBXL19, FOSB, GSTO2, HSD17B2, IL24, KLHDC8B, LIPE, LRRN4CL, MED31, MEN1, MFHAS1, MPC1, MPDZ, MTRF1, NAA16, POLR3D, PSME2, RPL36AL, RPL3L, SNAI2, SRSF9, SUGCT, SYT15, TMEM223, TRIM4, TTC17, TTC39C, UBL4A, ZDHHC4, ZNF251
